Paper: PMC11345437
Gene lists read by software from the paper's tables and supplementary files (Rummagene). Names were converted to human gene symbols, whatever the organism studied; row order is not kept.

Column: 42003_2024_6748_MOESM3_ESM.xlsx-Figure_1a-Unnamed_1
Genes (5): GBP1, GBP3, GBP2, GBP7, GBP5
